Paper: PMC3039688 (part 2 of 2)
Source: Rummagene, which extracts columns of genes from supplementary tables. Genes are given as human symbols even where the study used another organism, and not in the table's order.

Column: pntd.0000954.s007.txt--Human_GeneSymbol
Caption: all predictions, with or without filtering, are provided in Tables S1, S2, S3, S4, **S5**  Predictions involving orthologous human and A. aegypti target proteins. Columns include the the DENV protein's Entrez Protein accession or PDB code, and name; the A. aegypti target protein's VectorBase protein ID, Uniprot accession, and if it is a known host factor; the human target protein's Uniprot accession, Symbol, if it is a known host factor, and if the human interaction was already known in the literature.(0.01 MB TXT)  Click here for additional data file
Genes (39): CFL1, CLTC, CNTN1, CNTN2, DCP1B, DCP2, EDC3, GGA2, GGA3, GIT2, HNRNPA1, HNRNPAB, HNRNPD, HNRNPF, HNRNPM, ITGA5, ITGA8, MACF1, MAGI2, MAGOH, MSN, NCBP2, NF2, NUMB, PABPN1, PAPOLA, PRMT5, PTPRB, RDX, SF3B3, SMN1, SNRNP200, SNRPA1, SNX1, TSG101, TSNAX, UBC, UPF3B, WDR77

Column: pntd.0000954.s005.txt--Similar_Human_GeneSymbol
Caption: to predict known interactions. Full tables of interactions incorporating CC filtering are provided in **Tables S3**  Predicted interactions between DENV2 and human after the CC Filter. Columns include the the DENV protein's Entrez Protein accession or PDB code, Uniprot accession, and name; the DENV-similar protein's PDB code, Uniprot accession, Entrez Gene ID, and Symbol; the target protein's Uniprot accession, Entrez Gene ID, and Symbol; if the target is a known host factor; and if the predicted interaction was already known in the literature.(3.01 MB TXT)  Click here for additional data file
Genes (177): A2M, ACADVL, ADAR, AP2M1, APAF1, ARFIP2, ARHGDIA, ARHGEF11, ARHGEF12, C1R, C3, C5, CANT1, CD1A, CD1D, CD2, CD4, CD58, CD80, CD8A, CDON, CFB, CHMP1B, CLINT1, CMA1, CNTFR, COL20A1, COMT, COPG1, CSF2RB, CSF3R, CTNNB1, CTSG, CUL1, DAAM1, DDB1, DDX20, DDX3X, DIMT1, DNAJB1, DPP4, DSCAML1, EIF4G3, F10, F11, F13A1, F3, F7, FBL, FBXW7, FCAR, FCER1A, FHOD1, FIS1, FKBP4, FLNC, FNTA, FNTB, GCDH, GGA1, GGA2, GGA3, GHR, GNB1, GSTM4, GZMA, HDAC8, HGF, HGFAC, HIP1R, HLA-DMB, HOXB1, HPN, HTRA2, ICAM2, IFNB1, IFNGR1, IL10RA, IL12B, IL13RA1, IL23A, IL2RB, IL2RG, IL4, IL4R, IL6R, IRAK4, ITGA2B, ITGAV, ITGB2, ITGB4, KEAP1, KIT, KLC2, KLK1, KLK5, KLK6, KLKB1, KPNA1, KPNB1, LDLR, LTA4H, MADCAM1, MET, MMP1, MMP2, MMP9, MST1, NCAM1, NCAM2, NCBP1, NCF2, NCR1, NET1, NFATC1, NFATC2, NFKB1, NFKB2, NRCAM, NTRK2, OGT, PAX6, PC, PDCD4, PDK2, PDK4, PKD1, PKN1, PKP1, PON1, POU2F1, PPP2R1A, PPP2R5C, PPP5C, PRLR, PRSS3, PRSS8, PRTN3, PSIP1, PTPRM, PUM1, RAD51, RANGAP1, RBBP7, RECQL, RELA, ROBO2, RUVBL1, SFN, SGTA, SOS1, SPART, SPON1, SRY, ST14, STAM2, STIP1, TK1, TLE1, TNPO1, TOM1, TP63, TRIM9, TYRO3, UBTF, UPF2, VAV1, VCL, VPS4B, XPO1, XRCC1, YWHAB, YWHAE, YWHAG, YWHAH, YWHAQ, YWHAZ

Column: pntd.0000954.s005.txt--Interactor_GeneSymbol
Genes (1137): A2M, ABCA1, ABHD16A, ABI1, ABI2, ACADVL, ACE, ACTL6A, ACTN1, ACTN2, ACTN3, ACVR1, ADA, ADAM15, ADAM19, ADAM22, ADAM9, ADD1, ADIPOR1, ADORA2A, ADRA1A, ADRA1B, ADRA1D, ADRA2A, ADRA2B, ADRA2C, ADRB1, AFDN, AFTPH, AGFG1, AKAP13, AKT1, AKT2, ALB, ALOX12, AMBP, AMOT, AMPH, ANGPTL3, ANK1, ANK2, ANTKMT, ANXA1, ANXA2, ANXA6, AOC3, AP1G1, AP1M1, AP1M2, AP1S2, AP2A1, AP2A2, AP2B1, AP2M1, AP2S1, APBA2, APC, APC2, APEX1, APLP1, APOA1, APOB, APOE, APP, APPBP2, APPL1, APPL2, AQP4, ARCN1, AREG, ARF1, ARF5, ARF6, ARFIP2, ARHGAP1, ARHGAP10, ARHGAP26, ARHGAP5, ARHGDIA, ARHGEF11, ARHGEF12, ARHGEF18, ARHGEF2, ARHGEF7, ARL3, ARL6IP1, ARRB1, ARRB2, ASAP2, ATF7IP, ATP5F1A, ATP5F1B, ATP6V1E1, ATP6V1G1, ATXN2L, AUP1, AVEN, AXIN1, AXL, AZGP1, B2M, B3GALT4, BACE1, BAD, BAIAP2, BAX, BCAN, BCAR1, BCL2, BCL2L1, BCL2L10, BCL2L11, BECN1, BID, BIRC2, BIRC3, BLNK, BNIP1, BNIP3, BOC, BRAF, BRCA1, BSG, BSPRY, BTBD2, BTC, BTK, C1QBP, C3AR1, C5, C5AR1, C5AR2, C6, C7, C8B, CA9, CACNA1A, CACNA1B, CACNA1C, CALCR, CALM1, CALR, CAMK2D, CAMK2G, CANT1, CANX, CAPN1, CAPNS1, CASP3, CASP7, CASP8, CASR, CAV1, CAV2, CBL, CCDC91, CCL11, CCL13, CCL18, CCL2, CCL22, CCL3L1, CCL5, CCL7, CCN1, CCR1, CCR5, CD14, CD19, CD1A, CD1B, CD1D, CD1E, CD2, CD209, CD22, CD226, CD247, CD28, CD2AP, CD36, CD38, CD3D, CD4, CD40, CD40LG, CD44, CD46, CD47, CD48, CD5, CD53, CD58, CD59, CD63, CD74, CD79A, CD80, CD81, CD82, CD86, CD8A, CD8B, CD9, CD99, CDC14B, CDC42, CDCP1, CDH1, CDH11, CDH15, CDH16, CDH2, CDH24, CDH3, CDH5, CDH7, CDH8, CDH9, CDK5, CDK5R1, CDON, CEACAM1, CFB, CFI, CGN, CHGB, CHMP1A, CHMP1B, CHMP2A, CHMP4A, CHMP4B, CHMP4C, CHMP5, CHRNA4, CHST1, CIB1, CISH, CKAP4, CLCA1, CLCA2, CLDN1, CLIC4, CLINT1, CLNS1A, CLTA, CLTB, CLTC, CLU, CMA1, CNOT10, CNR1, CNTFR, CNTN1, CNTN2, COL13A1, COL17A1, COL18A1, COL1A1, COL1A2, COL2A1, COL4A1, COL4A2, COL4A3, COL4A4, COL4A5, COL4A6, COL6A2, COL6A3, COL7A1, COPB1, COPE, COPG2, COPZ1, COPZ2, CORO2B, CP, CPAMD8, CPE, CPM, CR1, CR2, CRK, CRTC2, CRTC3, CRYAB, CSE1L, CSF1R, CSF2RA, CSF2RB, CSF3R, CSH1, CSK, CSNK2A1, CTLA4, CTNNA1, CTNNA3, CTNNB1, CTNND1, CTNND2, CTSB, CTSG, CUBN, CUX1, CXCL1, CXCL10, CXCL11, CXCL12, CXCL5, CXCL8, CXCL9, CXCR4, CYBA, CYBB, CYCS, CYFIP2, CYTH1, CYTH2, DAB2, DCC, DCN, DDX19B, DDX3X, DDX5, DES, DHCR24, DIAPH1, DISP3, DLG1, DLG4, DLG5, DMTN, DNAJA1, DNM1L, DNM2, DOCK2, DPM2, DPP4, DRD1, DRD2, DRD3, DSC1, DSC3, DSG1, DSP, DTNBP1, DYNLL1, DYSF, EDIL3, EEA1, EFEMP2, EGFR, EHD2, EIF5A, EIF6, EMD, ENO1, ENTREP1, EPB41, EPB41L1, EPB41L3, EPHA2, EPHB2, EPHB3, EPN2, EPOR, EPS15, EPS8, ERBB2, ERBB3, ERBIN, ERC1, ERG28, ESM1, ESR1, EWSR1, EZR, F10, F11, F11R, F2, F2R, F2RL1, F2RL2, F2RL3, F3, F5, F7, F8, F9, FADD, FAF1, FAP, FARP2, FAS, FASLG, FBLIM1, FBLN2, FCAR, FCER1A, FCER1G, FCER2, FCGR1A, FCGR3A, FCGRT, FDXR, FGA, FGFR1, FGFR3, FGFR4, FGG, FHL2, FIS1, FKBP1A, FLNA, FLNB, FLT1, FN1, FRMD6, FRS2, FRS3, FSCN1, FSHR, FTH1, FURIN, FUT4, FXYD6, FYN, G3BP1, GABBR1, GAD2, GAK, GALNT6, GAPDH, GBF1, GBP1, GCDH, GEM, GFRA1, GGA1, GGA2, GGA3, GGCX, GHR, GIPC1, GIT1, GLG1, GNA12, GNA13, GNAI1, GNG10, GNG11, GNG13, GNG2, GNG3, GNG4, GNG7, GNPTG, GOLGA1, GOLGA4, GOLM1, GOT2, GP1BA, GP1BB, GP5, GRB10, GRB14, GRB2, GRIK1, GRIK2, GRIK3, GRIN1, GRIN2D, GRM4, GRM5, GRM7, GRM8, GRP, GZMA, HAPLN1, HAX1, HBA1, HBA2, HCK, HDLBP, HERPUD1, HEXIM1, HFE, HGF, HGS, HID1, HIP1, HIP1R, HIPK2, HK3, HLA-A, HLA-B, HLA-DMA, HLA-DOB, HLA-DPA1, HLA-DQA2, HLA-DQB1, HLA-DRA, HLA-F, HLA-G, HNRNPF, HNRNPH1, HNRNPM, HNRNPU, HOMER3, HP, HPN, HSF1, HSPA1A, HSPA5, HSPB1, HSPD1, HTR2A, ICAM1, ICAM2, ICAM3, ICAM4, ICAM5, IFNAR1, IFNAR2, IFNGR1, IFNGR2, IFT54, IGF1R, IGF2, IGF2R, IGFBP3, IGFBP5, IGSF21, IL10RB, IL12B, IL12RB1, IL12RB2, IL13RA1, IL13RA2, IL15, IL15RA, IL1B, IL23R, IL27RA, IL2RA, IL2RB, IL2RG, IL31RA, IL3RA, IL4R, IL5RA, IL6, IL6R, IL6ST, IL7R, IL9R, ILK, INPP5A, INPP5D, INPP5E, INPPL1, INSR, IPO13, IPO5, IPO7, IPO8, IPO9, IQGAP1, IRAK1, IRS1, IRS2, ITGA1, ITGA2, ITGA2B, ITGA3, ITGA4, ITGA5, ITGA6, ITGA8, ITGAD, ITGAL, ITGAM, ITGAV, ITGAX, ITGB1, ITGB2, ITGB3, ITGB4, ITGB5, ITGB6, ITGB7, ITGB8, ITSN1, JAK1, JAK2, JAK3, JAKMIP1, JUP, KCNAB2, KCND2, KCNH2, KCNJ11, KCNJ2, KCNJ3, KCNK15, KCNK3, KCNK9, KDR, KHDRBS1, KIAA0408, KIF1B, KIR2DL4, KISS1, KIT, KITLG, KLRD1, KNG1, KPNA1, KPNA2, KPNA3, KPNA4, KPNA6, KPNB1, KRT1, KRT8, L1CAM, LAMA3, LAMP1, LAT, LAT2, LBR, LCK, LCN2, LDLR, LDLRAP1, LGALS3, LGALS3BP, LIFR, LILRB1, LILRB2, LIMA1, LIMK1, LINGO1, LITAF, LMNA, LMNB1, LMO7, LNPEP, LPAR2, LRG1, LRP1, LRP1B, LRP2, LRP3, LRPAP1, LSR, LY6E, LY9, LYN, M6PR, MACF1, MAD1L1, MAD2L1, MADCAM1, MAG, MAGI1, MAGI2, MAGI3, MAP1B, MAP1LC3B, MAP3K12, MAPK10, MAPK8IP3, MAPKAP1, MAPT, MARCHF4, MARCHF5, MARCKS, MARK2, MDC1, MDH2, MDM2, MEGF10, MEP1A, MEP1B, MERTK, MET, MGST3, MLXIP, MMP10, MMP14, MMP17, MMP2, MMP25, MMP26, MMP7, MMP9, MPDZ, MS4A2, MSN, MST1R, MTOR, MUC1, MUC20, MYD88, MYH9, MYO7A, MYOC, MYOT, N4BP3, NCAM1, NCAN, NCBP1, NCF4, NCK1, NCK2, NCKAP1, NECAP2, NEDD9, NEURL2, NF2, NFASC, NGFR, NHERF1, NHERF2, NID1, NMD3, NOTCH1, NOTCH4, NPAT, NPHP1, NR3C1, NR3C2, NRAP, NRCAM, NT5E, NTF3, NTRK1, NTRK2, NUMB, NUP107, NUP153, NUP214, NUP50, NUP54, NUP62, NUP62CL, NUP88, NUP98, NXF1, NXT1, OBSCN, OLFM4, OPRM1, OSM, OSMR, P2RY2, P4HB, PABPC1, PACSIN3, PAG1, PAK1, PAK2, PAPPA, PARD3, PARD3B, PARD6A, PARD6B, PATJ, PCDHA4, PCNA, PDE3B, PDGFA, PDGFB, PDGFRA, PDGFRB, PDK4, PDPK1, PDZK1, PECAM1, PELI2, PEX10, PEX12, PEX13, PEX14, PEX2, PF4, PHB1, PHB2, PHLDB2, PI4KB, PIK3R1, PILRA, PIM1, PIN4, PKD1, PKD2, PKN1, PKP2, PLAAT3, PLAU, PLAUR, PLCE1, PLCG1, PLCG2, PLCL2, PLD1, PLD2, PLEC, PLEKHB2, PLG, PLK3, PLP1, PLSCR1, PLXNB1, PLXNB2, PLXNB3, PML, PNN, POM121, PPFIBP1, PPM1A, PPP1CC, PPP2CA, PPP2R1A, PRKACA, PRKCA, PRKCB, PRKCD, PRKCH, PRKCI, PRKCQ, PRKCZ, PRKD1, PRKD3, PRLR, PRNP, PROC, PROCR, PRRC2A, PRSS2, PSEN1, PSEN2, PTGES3, PTGS2, PTH1R, PTHLH, PTK2, PTK2B, PTN, PTP4A3, PTPN1, PTPN3, PTPN4, PTPN6, PTPRA, PTPRB, PTPRC, PTPRE, PTPRF, PTPRJ, PTPRK, PTPRM, PTPRO, PTPRS, PTPRU, PTPRZ1, PXN, PZP, RAB11A, RAB11FIP2, RAB11FIP5, RAB4A, RAB5A, RABAC1, RAC1, RAC2, RACK1, RAF1, RALA, RALBP1, RALGPS2, RAN, RANBP10, RANBP2, RANGAP1, RAP1A, RAPGEF2, RAPGEF6, RASA1, RASD1, RASGRF1, RDX, RECK, REM1, RGPD5, RGS3, RGS7, RHOA, RHOB, RHOG, RHOQ, RIMS1, RIMS2, RIN1, RIT2, RMDN3, RND2, RNF5, ROBO1, RPH3A, RPL5, RPLP1, RPS13, RPS6KB1, RRAD, RRAS, RRP12, RUVBL1, RUVBL2, S100A7, SACM1L, SAMD4A, SCAMP1, SCARB1, SDC1, SDC2, SEC16B, SEC31A, SELE, SELL, SELPLG, SERPINA3, SERPINA5, SERPINC1, SERPINE1, SETDB1, SGCD, SGCG, SGK1, SH2B1, SH2B2, SH3BP4, SH3GL2, SH3GL3, SH3GLB1, SH3KBP1, SHANK3, SHB, SHC1, SHC2, SHKBP1, SHPRH, SHROOM2, SIGLEC10, SIRT3, SLC17A7, SLC1A6, SLC25A3, SLC3A2, SLC4A7, SLC6A2, SLC8A1, SLC8A2, SLC8A3, SLC9A1, SLC9A2, SLIT2, SMAD1, SMAD3, SMAD5, SMN1, SMN2, SMNDC1, SMURF1, SMURF2, SNAP23, SNAP25, SNAP91, SNAPIN, SNCA, SNRNP200, SNRPA1, SNRPG, SNRPN, SNUPN, SNX1, SNX17, SNX18, SNX9, SOD1, SORBS1, SORBS2, SORL1, SORT1, SOS1, SP1, SPAG9, SPG21, SPINK5, SPINT2, SPN, SPOCK1, SPP1, SPRED1, SPRED2, SPTA1, SPTAN1, SPTB, SPTBN1, SRC, SREBF2, SRGAP2, SSTR3, SSTR5, ST14, ST3GAL4, ST8SIA2, ST8SIA3, ST8SIA4, STAMBP, STAT3, STAU1, STON2, STRN4, STX1A, STX5, STXBP2, STXBP3, SUCLG1, SUMO1, SVIL, SYK, SYN1, SYNRG, SYT4, SYTL1, SYTL5, TAB1, TAC1, TAP1, TAP2, TAPBP, TBXA2R, TEK, TEX11, TFPI, TFR2, TFRC, TGFA, TGFB1, TGFBR1, TGFBR2, TGM2, TGOLN2, TH, THBD, THBS1, THBS2, THY1, TIAM1, TIE1, TIMP1, TIMP2, TIMP3, TIMP4, TJP2, TLN1, TLR10, TMEM102, TMEM62, TMF1, TMPO, TMPRSS6, TNF, TNFRSF10A, TNFRSF1A, TNFRSF1B, TNFSF11, TNIP2, TNK2, TNNI3K, TNPO1, TNS2, TOLLIP, TRAK2, TRIM23, TRIM25, TRIP10, TRIP6, TSC1, TSC2, TSC22D3, TSG101, TSHR, TSPAN15, TST, TUBB, TUBB3, TYK2, UBB, UBQLN2, UBQLN4, UCP2, UCP3, USP2, USP37, UTP14A, VAMP3, VASP, VAV1, VAV2, VCAM1, VCL, VEGFA, VEGFB, VHL, VIM, VNN2, VPS26B, VPS29, VPS4A, VPS4B, VTN, VWF, WASL, WDR44, WDR97, XPO1, XPO7, XPOT, ZAP70, ZBTB16, ZFYVE16, ZFYVE9, ZYX
